Paper: PMC5697578
Source: Rummagene, which extracts columns of genes from supplementary tables. Genes are given as human symbols even where the study used another organism, and not in the table's order.

Column: ACPS-136-389-s001.docx-1-Gene
Caption: ethics committees. Descriptive characteristics of the whole sample are displayed in supplementary material (Table **S1**)  Table S1. Demographic characteristics, ESM and genetic variables across the extended psychosis phenotype. Table S2. Details on the genetic polymorphisms included in the present study  Click here for additional data file
Genes (5): BDNF, COMT, FKBP5, OXTR, RGS4
